Source: Rummagene, which extracts columns of genes from supplementary tables. Genes are given as human symbols even where the study used another organism, and not in the table's order.

Genes (5): ABCG2, GRK6, PANX2, SCIN, SNRNP25
Column: v1.xml-Table_5-Genes

Genes (15): ARL16, CCDC50, CSTF2T, CYFIP1, FAN1, IRF2BPL, RFC2, SH2D1B, SLC17A9, SMARCA2, TCF7, TSPAN12, TXLNA, UBE3A, ZNF721
Column: v1.xml-Table_6-Genes

Genes (18): ADSL, AHI1, ALDH5A1, ARX, CACNA1C, CDKL5, DMD, DMPK, HOXA1, MECP2, NF1, PTEN, RAI1, SCN1A, SHANK3, SLC9A6, TSC1, UBE3A
Column: v1.xml-Table_7-Gene_Symbol

Genes (15): ATP5MG, ATP5PO, COX5B, CYC1, FH, IDH3A, NDUFA11, NDUFA13, NDUFS4, SLC25A12, UQCR10, UQCR11, UQCRC1, UQCRC2, UQCRQ
Column: v1.xml-Table_8-Gene_Symbol

Paper: PMC4933311
